Paper: PMC11298088 (part 2 of 3)
Gene lists read by software from the paper's tables and supplementary files (Rummagene). Names were converted to human gene symbols, whatever the organism studied; row order is not kept.

Column: 12967_2024_5503_MOESM6_ESM.xlsx-CD4_T_cells-gene_1
Genes (1326): ARGLU1, PBX4, MALT1, SYTL2, RPS12, TYMP, ARHGEF3, GFI1, MAN1A1, LEF1, CASK, CTSZ, USP36, HIF1A, PDE4B, MGAT1, MDM2, PAFAH1B1, GRAMD1A, PNRC2, CLDND1, RPS6KA3, TRIM69, EMP3, CD63, MGST3, EPB41, CD82, RILPL2, STK4, UBA1, RPL3, RBMS1, TAGAP, CHD3, GPR65, SIRPG, JAML, ATP2A2, TUT7, CDKN1A, RPS25, ZBTB44, TANK, BABAM2, CD3D, RPL7A, SMARCA2, RHOA, IQGAP1, ERN1, EEF2, INPP4B, ZC3H7A, ZNF638, LPIN1, SAT1, P4HB, IL2RB, TRAT1, CTSC, SLC5A3, RPS20, SUPT4H1, CHCHD10, HCLS1, SEC61B, PTPN13, PCED1B, YWHAH, USP4, ADI1, ARID5A, EVI2A, IL32, MYH9, DOK2, RPS27L, EGR1, PLCB2, ESCO1, SPN, ZFP36, TMEM243, FURIN, FAM89B, GAPDH, GTF3A, CD40LG, ICA1, ARHGAP30, PHF11, PPP2R5C, RPS29, ARHGAP35, TLK1, PTPRC, ERH, H3-3B, SFT2D1, RNASET2, PAIP2, IL2RA, SARAF, PTPRJ, RHOG, TIGIT, STIP1, SYPL1, YPEL5, LITAF, RPS27A, RPS8, GBF1, STARD7, ANP32A, KDM2A, PTPN2, ORMDL3, EIF3J, PRDX3, SEMA4D, PRKAR1A, PDE3B, GPR183, CLEC2D, SUMO2, TBC1D10C, RPL19, TM9SF2, CKAP2, TIAM1, ACTN4, STT3B, HNRNPU, ARPC2, ITM2A, S1PR4, RNF213, IER2, ATRX, APRT, FAM110A, ARHGDIB, GNAI2, GALM, C19orf53, HPRT1, CASP8, NCOR2, N4BP1, PSMA5, MDFIC, CD7, STAT5A, JAK3, RPL26, PDE7A, ST8SIA4, PDCD4, LCK, LPXN, GSTP1, TGOLN2, ARHGAP9, KLF6, COA1, PPM1M, SLC2A3, SH3BP5, GRSF1, FXYD5, CTLA4, RPL10, CACYBP, YTHDC2, RPL13, NINJ1, NSD3, FAM107B, CSF1, TOX2, NFATC2, CHST11, KIAA0319L, STK38, DNAJB1, IL7R, RAD23B, CALM2, CALCOCO2, RPS23, ATM, CISD3, TMSB10, MAP2K3, IGFBP4, SRGN, CISH, TRAF3IP3, SMC4, MAN2A1, PPP1R18, COPS6, SLA, OPTN, RGS2, NLRP1, KDM5A, ENO1, AFF4, TERF2IP, ZNF831, NOSIP, UBTF, ATF7IP, CAPG, CCND3, SPTAN1, NAP1L4, DDX5, SMDT1, NEDD9, MAT2B, GPX1, FAM13B, APOBEC3C, TCF7, IL6R, AKIRIN2, HMCES, ARL6IP1, SNX5, TP53I13, SAMD9L, PPP1R15A, STAT3, OGA, TENT5C, TTC39C, IL1R2, RPL18, SMCO4, PTPN7, PARP10, MAP3K5, DUSP4, CDC42SE1, ANXA2, STK24, H2AX, SPTBN1, RPL15, GPCPD1, LTA, RPS3A, TULP4, ACTB, TRIM22, ST8SIA1, RPL36A, ZFAND5, SIAH2, MXD4, UBE2D2, ESYT2, NUP58, RPL39, TMSB4X, SELPLG, NCOR1, RAB10, COPZ1, CD5, ARID5B, RPL27, ABI3, VIM, LIMD2, SYNGR2, PABPC4, FKBP11, HDAC7, CD3E, SS18, DHRS7, HPGD, CRY1, ITGAL, TNFSF14, COX5A, MAP2K2, SH2D1A, CITED2, TIMP1, TXNIP, PEBP1, NICOL1, CCR4, PSMD1, NDUFA6, PSMC4, NCKAP1L, RAB8B, VCF1, CCR6, UBC, CCND2, RORA, DUSP5, NFKBIZ, MYO1F, PSMB3, PDCD7, GSK3B, CTNNB1, NECAP2, TGFBR2, DNAJB6, UTRN, ANKRD28, RALGDS, CCT4, NEK7, IRF4, R3HDM4, RGL4, CSRNP1, KAT2B, EIF3F, BDP1, CEMIP2, TMIGD2, TMEM123, PTPN1, GBP5, TFRC, RAPGEF1, RPS21, CD27, COMT, SEL1L3, PARVG, RPL36, MBNL2, LTB, ATP5MK, MAST4, CD48, DUSP16, APBB1IP, NFKBIA, FDFT1, WIPF1, CD55, MICAL2, TUBB4B, MYCBP2, RNF19A, BZW1, FRMD4B, ARPC1B, HSPH1, MYADM, SLC3A2, PDIA6, SH3BGRL3, PTGER4, APLP2, HNRNPLL, PSMB8, GRINA, PPP6R3, EML2, NFKB1, SMC5, RBL2, LAYN, GRB2, RPL37A, TNFRSF18, ARHGEF6, MINDY2, LIMA1, UBE2N, YIPF5, PKM, SRRM2, PMVK, DYNLL1, CCDC85B, SAP18, TSPYL2, DDHD1, PHACTR2, CLINT1, HERPUD1, PRRC2B, TRIP12, SLC7A5, HLA-DRB1, NME2, ADRM1, DENND2D, CDC25B, CCL5, CD99, SOD2, FBLN7, AGFG1, BPTF, RNPEPL1, ROCK1, IRF7, RPL31, RUNX1, KLF2, ICOS, FOSB, TLE3, DIAPH1, CSNK1D, PLIN2, SF3B3, POU2F2, GTF3C6, GADD45G, PRKCH, CD3G, ASB2, TPR, BAX, EEF1D, RLF, CCNH, IST1, IER5, CBX3, ZEB2, RPL35, FOXO1, PBRM1, FMNL1, ANAPC16, GIMAP6, TTN, SAMSN1, JADE2, ZFP36L2, FLNA, OCIAD1, PDCL3, MBD2, GNG5, ADAM19, CALR, CD69, RHOH, C12orf75, TUBA1B, DDX17, PELI1, FYB1, NAB1, DNPH1, SERINC3, IDH2, RPL12, HNRNPL, ELK4, DNAJB9, IL4R, ICAM2, LAIR2, SAMHD1, PAXX, C1GALT1, BBLN, ANKRD44, ARID1A, RPS6KA5, STK17A, ATP2B1, SRSF3, GIMAP4, MYO9B, RHBDD2, MYO1G, SGMS1, DGKA, UXT, HSPA1A, G3BP1, OFD1, BATF, CISD2, RUNX2, NUB1, NUFIP2, RPS16, VMP1, NDUFC1, COX17, SIK3, CYTIP, NSMCE3, TAF7, RGS1, RICTOR, EMB, CDK13, UXS1, RPL18A, ATP2B4, SLC25A46, ZAP70, SSBP4, IL12RB1, SDF4, PNISR, RASGRP2, ZNF292, GOLPH3, CCL20, CYTH1, RPS3, TSEN54, JUN, NDFIP1, RUNX3, TC2N, LAX1, MAL, RHOC, PPM1G, CSK, LGALS3, GK, HNRNPA3, DOCK10, RNF167, SYT11, RCSD1, RPL32, FKBP1A, IGF2R, ITPKB, TSC22D3, TOX, MAN1A2, SOD1, CNOT1, RPL17, PHTF2, ARL4C, RPS13, ARPP19, UBR5, EEF1B2, JPT1, PDS5A, MLLT6, PREX1, CMPK1, LENG8, LPIN2, HSPD1, DEK, EIF4G3, PHIP, HLA-DPB1, TOMM7, ACSL4, SRSF10, TBL1XR1, RPS5, ACP5, SERBP1, CAPZB, FTH1, SNX9, RPL41, TSPAN14, ATP8B2, CLIP1, NDUFV2, PLSCR3, C14orf119, DUSP2, RPL30, GADD45A, CD79B, NCF4, SELL, MAP3K4, MTHFD2, HNRNPD, IFI44, MAP3K1, EFHD2, FLI1, PASK, ADD3, USP15, PSMB6, RPL38, TNFAIP3, ZNF706, MCUB, IFITM2, RESF1, P2RY10, CCDC107, ABLIM1, CARD16, CTSB, ZNF331, CD2, CKLF, SPAG9, RAP1B, COX8A, SMG1, RCAN3, EIF4E, TOP1, PPP1R16B, SKAP1, ATP5MC3, CLTC, TSHZ2, RPLP0, IL16, SLAIN2, PIP4K2A, SURF4, FOSL2, SUSD6, GLRX, SH2D2A, SOCS3, RSRC2, BCL11B, MGAT4A, PIK3R1, EEF1G, TGIF1, CERK, ZC3HAV1, GLUD1, PHPT1, SESN3, TRIB2, CHORDC1, CNST, RPS19, ZNRF1, NRBP1, TBXAS1, RORC, PSMD11, ERCC5, RBM38, BLOC1S1, RPL24, GPRIN3, RBBP6, FAU, ATOSA, STAT4, RBPJ, BRD4, TXN, CDK6, NCK2, CBL, FYN, TPP2, PRDM2, REL, TIA1, RPL11, HSP90AA1, FOXP3, CFL1, TRAF1, RPL23A, MSI2, EEF1A1, MPRIP, CLTB, AP2S1, CMTM6, SCAND1, RPL22, STK17B, RPL8, EPS15, PSAP, RFTN1, LSP1, PSMD4, GNB1, ITGB7, TGFB1, RPS2, HEXIM1, TRPS1, SYNE2, STAM, CREB3L2, SMARCC2, INPP4A, FOXN3, MED15, TLN1, HLA-DPA1, PIM2, MIIP, GIMAP7, DNAJA1, IFITM1, PARP8, FCMR, MYL12B, UBR2, ZNF281, CNN2, UBE2I, UBE2H, ELF1, ISG20, ITGB1, PYHIN1, PSMD8, RPS9, SEPTIN1, CD52, HS3ST3B1, TAP1, RPL21, ADAM10, SAMD9, SYTL3, CD84, UBE2B, PLP2, ANXA1, PSD4, NDUFS8, LIME1, AKAP13, OAZ1, HSPA1B, BTG2, CRIP1, EID1, SERP1, IFI6, ACTR2, POLR2A, GOLGA8B, MAF, PTEN, HMOX2, OTUD5, CD6, ATP2A3, HERC1, CD81, GLCCI1, ZFP36L1, CD96, CTSH, MBP, S100A11, ANXA5, SYNE1, ANKRD12, TNIP1, SLK, MOB3A, CASP1, LMO4, RPLP1, IL17A, IGFLR1, S100A4, NARF, TOP2B, CXCR4, RAB5IF, NDFIP2, GPR25, HLA-DRB5, PSMB4, RPL35A, INTS6, BIN1, UBE2G1, NMB, PIM3, PFKFB3, HSPA5, CDKN1B, SERTAD1, NABP1, NAA50, PCM1, PABPC1, CLEC2B, ITGAE, CMTM3, AZIN1, SETX, RASSF5, GOLGA7, SERF2, GYG1, ITK, SPG11, PSIP1, PARP1, NT5C, CALM3, B3GNT2, IFI27L2, EVL, LGALS1, ELMO1, PPIB, MAEA, ELK3, CCNDBP1, ASXL1, UBASH3A, PPP1CC, HCST, RANBP9, IRF2BP2, HPS1, CDV3, SEC11A, RPS6, PPP4C, S1PR1, TNFRSF14, AFTPH, TBC1D4, RAC1, KDM5B, NIN, RPL13A, VDAC1, CTDSP1, GIMAP1, RNF187, FOS, UBL3, NUMA1, SYTL1, IL21R, RPS10-NUDT3, LAPTM5, COTL1, HUWE1, MYL12A, TNFSF8, TMEM167A, BCL3, SSR4, LDHB, TAB2, COMMD8, DCP2, JARID2, CXCL13, TUBA1A, RASAL3, HNRNPUL1, ATP5F1B, GNG2, TPM3, SORL1, CAMK4, PPID, CALM1, LDLRAD4, BTF3L4, GPR174, MED29, ATP5MG, UQCRC2, HOOK3, CXCR3, YWHAQ, RPS4Y1, PTPN4, YWHAB, H4C3, MAPKAPK2, EVI2B, KMT2E, PDE4D, CFLAR, TUBA1C, MRFAP1, ZNF217, ACTR3, ELOVL5, NCOA7, BIN2, GZMA, THADA, HIPK1, LAT, IKZF3, VPS13C, CAPZA1, ISG15, LGALS9, GLG1, GLS, RPL9, MX1, PLCG1, UBALD2, RPS28, CORO1A, MEF2D, TNF, FLT3LG, RIOK3, IPCEF1, ID2, GBP4, GADD45B, TMF1, RAB11B, NACA, TRERF1, HIVEP2, CIRBP, PIK3CD, TPM4, NUCB2, PAK2, CYBC1, HSPE1, PBXIP1, ECH1, BMAL1, CD74, SMAD7, ATP13A3, ACAP1, F5, PRPF38B, IL12RB2, RPLP2, CELF2, SP100, NUDT5, KLRB1, RPL34, ZNF267, IKZF2, KLF3, CD247, RPS14, HSP90AB1, PRDM1, PTTG1, ESYT1, ABRACL, NR3C1, IQGAP2, GLIPR2, RBM17, ARAP2, THEMIS, CNOT6L, NIBAN1, CTBP1, ARHGEF7, POLR3GL, RPS24, ATOX1, OXNAD1, GZMM, NDUFAF3, ETS1, PRDX1, EFCAB14, RPSA, TNFAIP8, ETV6, IFI35, TAX1BP1, MIEN1, CD58, NHERF1, XBP1, SEPTIN2, TMPO, KCNA3, HDLBP, CST7, RPL28, TESPA1, IL18R1, DCAF5, NFATC1, PRMT2, APOBEC3G, RPL27A, ATF6B, NFAT5, ARHGAP15, TPT1, ZBTB1, HELZ, JUNB, ZBTB38, NCOA3, EIF3A, RNF149, RAB21, RPL29, PIK3IP1, SQSTM1, MGAT5, IFI16, SLFN5, LEPROTL1, STAT1, NFKB2, NFATC2IP, SPTY2D1, BOD1L1, PACS1, CCDC50, P2RY8, WASHC4, RASGRP1, NR4A2, TRAF3, WAC, FAM50A, PTPN22, IL6ST, PICALM, MRFAP1L1, PLEKHF1, CNIH1, NOTCH2, EIF3E, SFPQ, DERL1, DOCK2, NOP53, PTPN11, RABGAP1L, PFDN5, BCL2, SEPTIN9, BHLHE40, RPL7, ASXL2, ASH1L, PPP1R12A, AHNAK, LCP1, MBD4, MRPS6, RAP1A, REEP5, PNP, NMRK1, RPL4, PDCD1, VAMP5, LRBA, PSTPIP1, SPPL2A, ACADVL, MYO5A, PPP1CB, YPEL2, SMAP2, MYL6, KIF5B, STK10, ADGRE5, UCP2, SNX6, AHR, RPL10A, HNRNPC, HLA-DRA, UGCG, TLE5, TMC8, ITPR1, CAB39, UBA52, ISCU, CLTA, NOP58, ANKRD10, CD28, SH3BGRL, LAP3, SSR3, INPP5D, CREM, EIF3L, SASH3, LMNA, IL1R1, ABCC1, CCM2, ACTG1, AKNA, ARL4A, CXCR6, AHSA1, OGDH, ZMYM2, FAS, WNK1, BIRC3, PMAIP1, YTHDF2, GPI, NAMPT, VCP, CMTM7, IL10RA, SUZ12, PARP9, SELENOT, MARK3, TENT2, CTCF, ANAPC5, CBLB, SEPTIN6, ITGA4, CCR7, RPS4X, HLA-A, GNAS, KMT2A, SHMT2, FAM111A, AQP3, PSMA6, ARRB2, WAS, BUB3, SFXN1, RTKN2, NCOA1, SMC3, RPS15, RPL5, FNBP1, ARL6IP5, BST2, LYST, JAK1, FAAH2, GOLGB1, SPATS2L, XAF1, HNRNPA2B1, MAML2, TNFRSF4, URI1, LCP2, IL2RG, RPS15A, LAG3, CD164, ATXN1, POLR2G, STOM, MTERF4, DRAP1, AAK1, BTG3, USP47, OAS1, CYLD, LUZP1, USP48, RPS27, ANKRD11, EIF4EBP2, BCL6, SEC14L1, RABAC1, DDX24, GSTK1, TPP1, CUL3, GBP2, PRPF40A, TNIK, ADSL, OSTF1, MACF1, KAT6B, CCDC66, LIMS1, OGT, LFNG, SLAMF1, HSPB1, LASP1, FKBP4, UFC1, NBEAL2, FAM53B, RIPOR2, UHMK1, RAB11FIP1, LY6E, EZR, TNIP2, SPOCK2, PPP4R3B, PTPRCAP, G3BP2, NOP10, CD4, VOPP1, MSN, TP53BP1, SMCHD1, PNRC1, CDC42EP3, SMS, ARF6, CHMP1B, KLF12, S100A10, RAB27A, TUBA4A, S100A6, TNFRSF9, GIT2, RASA3, ATP1B3, FABP5, RPS7, SLC44A2, TXNDC17, ARFGEF1, RPL6, REXO2, TRIM8, UGP2, EML4, PTPRA, RPL37, NR4A1, LY75, RPS17, ARID4B, GATA3, PARK7, MIS18BP1, RPS18, TNFRSF1B, RACK1, BTLA, REEP3, CCR8, SEC11C, BCL2L1, ZNRF2, SH3KBP1, HTATIP2, MT2A, ZC3H12D, EHMT1, LUC7L2, CYRIB, REST, PHLDA1, RGCC, AHI1, METTL8, CD226, SCML4, SERPINB9, FKBP5, PLAAT4, ALOX5AP, GLIPR1, YPEL3, UHRF2, CCNG2, ATP5IF1, TSPAN5, GPSM3, DUSP1, SLC9A9, SNX20, HOOK2, TMBIM6, PTBP3, NPTN, BTG1, RPL14, BACH1, CNTRL, RNF139, ARHGEF12, WTAP, CAP1, CORO1B, WDR1, EPSTI1

Column: 12967_2024_5503_MOESM6_ESM.xlsx-B_cells_and_Plasma-Supplementary_Table_S4_Compilation_of_marker_genes_associated_with_identified_cell_subtypes
Genes (1295): CD52, RTRAF, NAP1L4, TCP11, RPS26, NUCLEOLIN, RAB8B, ITSN2, CRELD2, RAB2A, ASXL1, ATP6V1G1, RNASEH2B, KLF6, HNRNPA0, USP8, ARHGEF1, RAP1A, S100A4, HINT1, CD48, GRB2, JPT1, RPL9, PRDM2, SLC25A6, ITM2C, TNFRSF13B, FGD2, DEK, UQCRB, SRM, PSMB3, USP34, MTHFD2, REL, UBA52, RPL19, INPP5D, YWHAZ, CALR, RBM3, NDNF, STK4, TFF1, ATF3, EZR, TTC31, ACAP2, ATP6V0B, PDIA4, COX7A2L, DDIT4, PPP2R1A, CD47, CLIC1, HNRNPM, SMARCA5, ANKRD28, PTPRCAP, USP48, FKBP11, ELOVL5, YBX3, PSME1, BDP1, EPC1, SKP1, RAD23A, CELF2, ANXA6, GADD45A, PTGES3, BCL11A, GPBP1, GSTK1, PRDX4, C12orf57, GHITM, MRPL52, SSB, TNFRSF13C, SSH2, ARHGAP24, CYB561A3, CD53, DNAJC10, LAPTM5, HSPA1A, SSR2, ZFP36L1, SYNGR2, UAP1, CDC37, RASGRP2, SH3BGRL, CYFIP2, PRKCB, RPS23, ANKRD44, TMEM50A, ACTR3, RNF149, SLC25A5, LMAN1, CIB1, ZBTB7A, ARHGAP30, SAFB2, NIBAN3, HSPA8, HSPA9, SP100, ELL2, BANK1, ZEB2, RNH1, TRABD, CHD7, CTSS, WASHC4, CLEC17A, DGKD, AFF4, LRRFIP1, SLC25A51, TUT4, PTBP1, SNX3, ATP5F1C, POLR2K, COPS9, HSP90AA1, ABI1, FXYD5, UBXN11, ENY2, NAP1L1, SEPTIN9, ACP5, H1-10, SRSF2, SRSF11, CMTM6, CD83, TMEM131L, VPREB3, SH3BGRL3, RPL23, GABARAPL2, ANXA2, EID1, IER2, NDUFB5, SLC3A2, IKZF3, ACTG1, ARF6, EIF4A2, CD69, SEC61B, SRPRB, ACADVL, MRPS18B, NEDD8, TSC22D3, DCXR, SON, NABP1, EIF4G1, SHISA5, PNRC1, RAC1, RPL26, CCR1, ATG3, ITPR1, CD22, MRFAP1, PKIG, COXFA4, RPL13, UQCRH, SKIL, HSPA1B, NUMA1, ANKRD12, COPA, COMMD6, PPIG, YME1L1, CHD1, TUBA1A, RIPOR2, RPL22, MCL1, IQGAP1, RPL41, NDUFB7, TMEM154, PSMA5, MYL12B, CHD2, GORASP2, APBB1IP, TTC1, MYCBP2, LY6E, PLEK, SLC25A3, SRSF7, RPS21, SSNA1, EIF1B, UBE2D3, RPL10A, GUK1, DNAJB6, HADHA, NDUFB2, ZBTB38, TLN1, SNX29, ANKRD37, PPP1R15A, TMA7, CSDE1, FNBP1, RPL3, DNAJC1, TMSB10, BAX, SYTL1, CD19, PSMC5, RLF, AIM2, EIF2AK4, BIRC3, ZFAND5, NDUFA12, ZFAND6, IL4R, HSPH1, HLA-DOB, DUSP1, DNAJB11, CCND3, ISG15, YWHAB, XBP1, FCRL1, DUSP5, PAIP2, MBNL2, PARK7, ZFP36, DDX18, SEC14L1, SEC11A, FUT8, EIF4B, IER5, EML4, SNX2, TMEM208, TUBB1, PTPRC, RAB11B, FAM13B, PCF11, B2M, CD79A, RPS9, SEPTIN6, CLINT1, CALM2, MORF4L1, MBNL1, MIDN, PARP1, TUBB4B, ENO1, SPCS2, ARPC5, PAX5, COX14, ERH, CFL1, DNAJA1, RHOH, KDM4C, MOB1A, IFT25, LDHB, RPL17, MIA3, PABPC1, SNRPD2, CRIP1, RPL23A, RPL4, RHOA, MANEA, TUBB, PYCR1, CIRBP, SENP6, TNFRSF14, RPS5, ALG5, PSMD14, SELENOT, RSRP1, CCDC32, TPI1, NKTR, STX7, ANP32E, GAB1, PSMB10, SLAMF7, CAPZB, SOD2, NOLC1, HNRNPF, GPR183, ST13, UBE2B, FKBP2, MYL12A, PLCG2, TRIM22, RPS6, CAP1, SUMO2, SDF2L1, MED29, RAB10, RPL37, CAPZA1, VDAC2, CHCHD2, CLTA, CAST, SYK, SRGN, HLA-DMB, IKZF1, EMC3, H3-3A, MKNK2, MANF, NUCB2, TMEM134, RPL24, OGA, SLC25A31, TGFBR2, CIAO2B, RPLP2, COX7B, TMEM131, CNBP, TBC1D10C, VPS37B, GPSM3, WTAP, SNRPC, TXNDC15, RPS20, BAZ2A, CD44, SLC44A1, PDCD4, TOMM7, VAMP8, STK17B, TRA2A, TLK1, SELL, ARRDC2, MAPK1IP1L, CCT6A, SELENOH, RPLP0, BTF3, LAMTOR2, CCT8, PSMB9, DNAJA2, SELENOS, HSPB1, NFKB2, IER3, LRRC59, ITGA4, NHP2, RPL39, S100A11, BCLAF1, RNASET2, NDUFS7, CCDC50, ERC2, SDCBP, ADD1, VPS51, ADAM28, PNPLA2, SPI1, ITGA6, ATP5MK, ZNF331, RNPS1, IGBP1, DAPP1, PARP14, HNRNPA3, APEX1, BACH1, RPL29, HLA-DRB5, WARS1, SARAF, TRA2B, CUTA, RPLP1, ANAPC16, SUB1, JSRP1, SEC61G, PDIA6, CLEC12A, RBM39, SOD1, RPL38, FCMR, RPS2, SRI, DOCK8, STMN1, VPS28, TPM3, OCIAD1, MS4A1, COL19A1, DAZAP2, ARF1, SKAP2, SCAMP2, CHLSN, BASP1, IDI1, RPL22L1, TXNL1, SEC61A1, COPB1, RSF1, RPS4X, RABAC1, NR3C1, RPS19, WDR1, SETX, CCDC85B, CHD9, SNX17, GPX4, GSTM2, TMED9, HLA-DPB1, EIF3F, SRSF5, SAP30BP, UFC1, AHSA1, PALM2AKAP2, CLEC2D, MIS18BP1, TAF10, PIKFYVE, ATP5MF, SEC31A, LIMD2, SRSF9, TENT5C, RPL36A, THRAP3, EMD, EEF1B2, S1PR1, KDM6B, DDX46, PSMD4, YPEL5, PABPC4, OSTC, MTPN, HCLS1, RGCC, EIF2S3, SEL1L, FOXP1, CCR7, RPS27, DPP7, DNAJC3, MAT2A, CYBC1, LNPEP, APRT, CAPG, SPCS1, XRCC6, SFPQ, HLA-DRB1, GMFG, MACF1, HNRNPAB, UQCRC2, TGOLN2, HNRNPK, GCC2, BPTF, ERLEC1, GABARAP, ELF1, CTSH, UBE2S, SMG1, RPS11, STAG2, WIPF1, WDFY4, CALM3, PTMA, CCT5, OSBPL8, BTK, REX1BD, CCDC47, CSNK1A1, P2RY10, GLIPR1, B4GALT3, EIF3E, NANS, JMJD1C, CCT4, MLEC, RHAG, ARSA, RBM17, PNRC2, UBB, TMEM59, GSTP1, HNRNPH1, PSMA3, AKAP17A, LUC7L3, HDLBP, ARHGAP15, PRKAR1A, BRD2, PFN1, ZNF638, TNRC6B, INTS6, TSPAN3, COX5A, RBM8A, RPN1, UBE2D2, CD72, EIF2AK3, HDAC11, KMT2E, DYNLL1, GLRX, RPS4Y1, EIF5, ILF3, PRPF8, HLA-DMA, ORAI2, RPL27, FAU, RGS19, CREB3L2, STK17A, ZC3HAV1, EEF1G, ATP5F1E, BLOC1S2, TKT, ERO1B, DYNLRB1, HERPUD1, STAT1, PSMF1, RERE, FUS, ANXA7, PTBP3, AKAP13, CAPN2, SSR3, COPS6, PTPN6, HSPA4, RAB11FIP1, PSME2, LGALS3, TM9SF2, RPL8, ITGB2, SAP18, TOMM22, EEF2, UQCR10, ARPC2, SEPTIN2, ANXA5, EWSR1, TAGLN2, PKM, GMPPB, PLEKHG1, SINHCAF, CORO1A, PPP4R3A, PRDM1, SLTM, RSRC2, SUPT5H, ANP32A, SNX21, NIN, CCDC12, ARL6IP5, HDAC1, MICOS10, SDHC, IRF7, MBD4, TLE5, DDX17, NPM1, RAD21, TMF1, HSPA13, SEC24A, SPCS3, RPL13A, SNRPB, ICAM2, RPS14, ATP1A1, FNBP4, EIF1, PNISR, IFI16, HLA-DPA1, PSMB8, TPR, COX17, RBBP6, CTSZ, TNFRSF17, KCNN3, HSPA5, CYRIB, GPX1, DHX36, SP140, KDM5A, TNF, RPS3A, RPS17, HNRNPL, FCRLA, CCT7, ETFA, SEMA4A, HLA-DQA1, TMEM14B, FNDC3B, KDELR2, SEC11C, SMCHD1, RPL18, BAZ1A, TRIR, SLC2A3, STAT6, N4BP2L2, EIF4G2, CDKN1B, EIF3G, ELOC, ATF5, DGUOK, PSMD6, TALDO1, HIF1A, AKNA, MARCKS, CITED2, ACTB, RNF213, HSD17B8, RPL15, HLA-B, DRAP1, SRSF3, ETS1, PDE4B, DERL3, NUFIP2, LSM7, BRD4, CCT3, FNDC3A, NDUFA13, SNRPN, IFITM2, GAPDH, RABGAP1L, MMADHC, TOMM5, DUSP2, CDKN1A, ATM, GLCCI1, UBE2L3, WASF2, SPINT2, CKAP4, ASH1L, PPIB, PIAS1, STAT3, CD79B, SRRM1, JUNB, OTUB1, SPATS2, TMEM205, EEF1A1, CKS2, HSP90AB1, EIF3K, CD82, RBX1, SRP14, RPN2, TRAM1, PRP4K, ANKRD13A, CALU, CNPY3, TIMP1, TRIM38, SEPTIN7, ARHGAP9, PMAIP1, MZB1, ID3, RCSD1, CCT2, RBMX, MAPRE2, CYBB, UBXN1, NDUFB9, DNAJC15, PIGT, RPS18, FAM107B, PRPF40A, TUBA4A, ATP2B1, DDX5, CXCR5, PPM1G, SEC24D, SEPTIN1, COTL1, PAK2, ELOB, RAC2, BBX, PAFAH1B1, ZNF107, COX6C, RESF1, EEF1D, CD24, IMP3, ZNF207, AFTPH, HMGN1, OXA1L, DDX3X, RBM25, SELENOK, TUBA1B, CCR10, MYDGF, IGF1R, RB1CC1, NENF, TPT1, PPP1R12A, TCP1, USP15, RPL30, MLF2, JUND, POLR2A, TAGAP, MGMT, G3BP1, TSPO, LAT2, SWAP70, PIM2, SPTAN1, ZFP36L2, HMGN2, UBE2H, TMSB4X, FOSB, CALM1, SF1, FCHSD2, ARLN, ST3GAL1, NUDC, SP110, UBE2A, ADGRE5, VPS13C, POU2F2, DDX21, ZNF292, NACA, ALDOA, CREM, PLD3, LPXN, TMUB1, KHDRBS1, PRRC2C, RNF114, IFRD1, LSM14A, XRN1, CD37, SRRM2, TAPBP, BRK1, NGLY1, COPG1, BOD1L1, PPP1R16B, RGS1, GNB5, CDK2AP2, ERGIC3, TCF4, SDC1, AFF3, EIF3I, ILF2, SQSTM1, SERTAD1, BLK, SNRPD1, NRDC, RPL14, CD27, CDC42, SCAF11, SERP1, SCIMP, EIF3A, MTSS1, GNAI2, RPL28, H2AZ1, ADK, DAD1, DDX6, FCER2, ERN1, CD74, AP1B1, YWHAE, NIPBL, GET3, ATRX, KCNA3, OAZ1, CHPF, CIITA, PPP1R10, NR4A1, ANKRD11, NASP, TMEM123, LIME1, JUN, HMCES, CXXC5, CD81, CACYBP, NINJ1, EIF1AX, SIL1, NFKBIA, SLC38A1, CANX, RPL12, HVCN1, NR4A2, NFKBID, RALGPS2, LMTK3, RPL6, RPS12, PDE7A, ROCK1, LRP10, ARGLU1, ATP5PB, DYNC1H1, CD38, ZBP1, NOP53, HP1BP3, P4HB, PCM1, ATP5MC2, TXNIP, PARP15, RPL5, HNRNPU, ACAP1, SBDS, PLPP5, PPIA, CYTH1, KAT6B, CHORDC1, DNAJB9, RPS16, CDC42SE1, TRIP11, SSR4, RPL31, PPM1K, CCS, KDM2A, MGAT5, ATP5PD, ARHGDIB, CBX3, AQP3, RBBP4, S100A6, TMEM107, SET, EVL, TRAM2, IGLL5, SPEN, ARHGEF11, COX4I1, BZW1, ATP6V0E1, ZBTB20, CCNL1, FKBP8, GNB2, HLA-DRA, AUP1, RPSA, CLPTM1L, DDOST, RNMT, IFITM1, PFDN5, TMED5, SMIM14, PGK1, POLD4, IMPDH2, MSN, NONO, ARID5B, TCL1A, HIPK2, RPS29, STAU1, TAF1D, HM13, HNRNPH3, TMEM258, IL2RG, CYCS, BACH2, SASH3, RPL11, RUBCNL, PDXK, SPAG4, RPS28, AZIN1, JAK1, ATP5MC3, SLC38A2, ZRANB2, ABLIM1, TRAPPC1, AMD1, XRCC5, ACO2, NAPA, PHACTR1, CYTIP, CD40, HNRNPA1, OFD1, PSMD13, TPST2, RACK1, MAP3K8, MYH9, DOCK10, UVRAG, SMAP2, S100A10, DRAM2, LY9, WAS, HIGD2A, PTPN1, RPS15, MEF2C, STX5, PPP1CA, RPS25, CNTRL, HNRNPA2B1, RPL21, SAT1, HNRNPC, MEI1, GAS6, EDEM3, DDX51, DSTN, HLA-C, HID1, CPNE5, IL16, UBE2J1, LY86, STARD7, TRAF5, ARL6IP1, HYI, RPL18A, PSMA6, JCHAIN, NDUFV2, LMNA, DBI, SFT2D1, BTG2, MBP, HLA-E, LSM10, ACIN1, SF3B6, AHNAK, UTRN, NCOA3, ATP5F1B, DBNL, CXCR4, PSIP1, MDH2, ARHGAP45, PDK1, RSL24D1, YBX1, MRPS21, MYL6, COX8A, RRBP1, ATP6V0D1, PSMA7, STT3A, CCNI, HMGB1, WNK1, GTF2B, RPL27A, SPIB, ARIH1, RPL35A, PLEKHO1, RPL32, VIM, KPNB1, LBH, HNRNPD, G3BP2, ARPC1B, HLA-DQB1, PLAC8, RPL35, CNN2, FDFT1, SSU72, RELB, RPL7A, PSMB4, HNRNPR, ADRM1, ZCCHC7, AP2M1, VDAC1, UCP2, RPL10, PDCD6IP, PLEKHA2, RHOG, HLA-A, RAB8A, SRSF10, GADD45B, BHLHA15, CHID1, GKN1, RPL34, PPP2R5C, TMED2, UQCR11, NCOR1, RPS15A, MRPL18, VASP, TCF25, SP140L, IFNAR1, LITAF, EIF2S2, IRF8, GTF3A, PRMT1, SF3B2, HYOU1, KRTCAP2, SNRNP70, PABPN1, CYLD, PCMT1, PRDX3, HEXIM1, NCF1, UBE2G1, TTC3, IRF4, SLC1A4, H3-3B, ATF7IP, WSB1, HSP90B1, SF3B1, TMEM243, UBE2I, CD55, CHMP1B, PRPF38B, CSK, TBCA, TCEA1, GDI2, HBP1, FOS, PRKDC, LMAN2, RPS27A, BTG1, EIF5B, PPP1R18, SESN3, ST6GAL1, RPL7, TNFAIP8, MAP3K1, ACP1, NUTF2, HNRNPDL, SERBP1, GOLGA4, ADA2, TGFB1, CD99, GOLPH3, RPS13, PLP2, RASGEF1B, RNASEK, TAF7, PRDX6, HLA-F, KDELR1, H4C3, TXNDC11, CTSC, KMT2C, SMARCA2, RNF7, PIM1, TMED10, PNN, PHF3, LGALS1, ARHGAP25, MRPL54, TXNDC5, ATP5F1A, HSPE1, TOMM20, PEBP1, RSL1D1, PHPT1, EIF3L, LCP1, TAF15, CMPK1, LSP1, TRIB1, FBXW7, MAN1A1, IRF1, RAN, RPL37A, FTH1, GGNBP2, RPS8, UBE2N, RPS10, RPS24, IDS, YY1, LBR, ACTR2, CCPG1, SERF2, GTF2A2, LYN, FLNA, NOP10, SYPL1, ARID4B, RPL36, ARPC3, GGA2, RPS7, RAP1B, EIF3H, TSPYL2, HSPD1, SELENOM, RPS3, CIAO2A, LTB, ECH1, SYF2, TRAF3IP3, GLS, PIK3AP1, MDH1, ZNF800, COX7C, EIF5A, CD63, MARCKSL1

Column: 12967_2024_5503_MOESM6_ESM.xlsx-B_cells_and_Plasma-Unnamed_7
Genes (1274): NUDC, NR4A2, ZNF292, RPS24, SLC25A3, RHOA, EZR, COX17, HID1, ALDOA, AQP3, RAP1B, KMT2E, PRDX3, TAPBP, GSTP1, RPL39, SP140L, RPL37A, PTBP1, SFPQ, SRPRB, PFN1, WIPF1, RPS4X, REL, KAT6B, CHPF, HLA-DRA, VASP, DNAJA2, SEC11C, LRP10, RPL31, ATF3, ORAI2, YY1, UQCR11, RBMX, HDLBP, DCXR, STAT6, EIF1, PFDN5, PGK1, S100A4, ZBP1, TUT4, RPS21, ZFP36L1, SQSTM1, FKBP8, CCT6A, SINHCAF, IKZF3, USP48, TXNIP, CKS2, RPL36, EIF3A, PPP1CA, ARIH1, WDFY4, YBX3, NASP, TRAM2, CHMP1B, PSMA3, BAX, TIMP1, IFRD1, AKAP13, COPA, ANXA6, CHLSN, SELENOH, KCNN3, CAST, HLA-DQA1, ARHGAP45, RPL29, CD82, DRAP1, CXCR5, DYNLRB1, TLN1, SNRPD2, VIM, UBE2D2, MRPL52, PLEKHG1, FUS, CLTA, ADA2, PPP1R18, RSL1D1, FBXW7, CCDC50, BIRC3, UCP2, RPL23A, PPP1R10, CCT3, CAPN2, TSC22D3, PCM1, AMD1, CD81, HMGN2, GNAI2, IFNAR1, PIM2, COX5A, LYN, PAK2, RPS12, ARPC3, SF3B6, HNRNPR, PNN, SCAF11, MEF2C, UBE2B, SSB, CLIC1, ELF1, DOCK8, ITSN2, SCIMP, TNFRSF14, ETS1, MIS18BP1, TRIB1, DDIT4, MAPRE2, COX4I1, CLPTM1L, PRMT1, TNFRSF13B, TPI1, NDUFB7, EIF5A, PHF3, WASHC4, RHOG, CHD9, GTF3A, IL2RG, TNFAIP8, CD47, RPN2, SYTL1, IER3, LY86, YBX1, HNRNPAB, SPINT2, TUBA1A, NUFIP2, GUK1, CITED2, POLR2A, GAB1, HLA-B, ANKRD37, MDH1, LMAN1, RALGPS2, RPL21, UBE2I, RPS23, SEC14L1, TMED9, CCNI, HYOU1, ZNF331, SFT2D1, TRA2B, ARID4B, SP140, DAPP1, GHITM, SMG1, SRSF10, UBB, CMTM6, CD83, GABARAP, DSTN, BTG1, SLTM, STAG2, CYFIP2, TNFRSF17, RBM8A, RRBP1, RPL23, SNX3, PRPF8, RPL37, YWHAB, KDM4C, FAU, MIA3, HNRNPF, TCL1A, SBDS, FNDC3A, NAP1L4, IGLL5, ATP5F1A, CALM2, SPEN, TMEM123, RPL14, RAB8B, PNISR, INPP5D, IQGAP1, THRAP3, AP1B1, NUTF2, IFI16, SEMA4A, ANAPC16, RPS2, RNF149, PALM2AKAP2, RPS16, HNRNPA0, CD24, GADD45B, HSPA13, BACH2, PSMB4, RASGRP2, ANP32E, PPIG, BOD1L1, CTSH, CYBB, WNK1, ATP5MK, OSBPL8, HVCN1, BASP1, REX1BD, ARHGAP15, PSMF1, JSRP1, CRIP1, SNRPC, PTPN6, LRRC59, SETX, RPS27A, FCER2, PDXK, TMEM243, SEC31A, HINT1, RSRC2, RPL35A, MBNL1, CIITA, RAD21, C12orf57, PARK7, CHID1, RGCC, PCMT1, ST3GAL1, HNRNPC, TCF4, NACA, NFKBID, RPS25, CCPG1, SELENOT, NENF, IL16, PPP4R3A, GPSM3, SOD1, DBI, RPS29, EIF3L, XBP1, EIF5, SF1, SRSF11, SLC3A2, RPS8, ACIN1, ATP6V0B, RTRAF, TLE5, FCRL1, XRCC6, RPL3, CCDC85B, ARSA, ATP5PD, TMA7, RBBP4, EIF4A2, SERP1, SNRNP70, PSMB9, BAZ1A, PNPLA2, GSTM2, ERH, EIF3E, SMARCA5, CIAO2B, BBX, RPS27, AHNAK, PSMB10, RPS14, CDKN1B, ATP6V1G1, PSMB8, PLP2, LSM10, HSPH1, CD99, RPL36A, STAU1, LAPTM5, PSMA6, CHD7, PDK1, PTPN1, SDC1, TMEM50A, DDX17, VPS28, UBE2H, DNAJC1, UQCRB, SET, RPL8, VAMP8, PRDM1, RPS10, HSPA1B, EIF1B, HSP90AB1, ANKRD12, LBR, IFITM2, FKBP11, SNRPB, IFITM1, BRD2, SERBP1, RAP1A, MORF4L1, TTC3, CD53, RNASEK, PAX5, ACAP1, ANKRD13A, GMFG, KRTCAP2, GRB2, MLEC, RBX1, ANXA5, LSP1, RPS3, PNRC2, ARPC1B, LIME1, TFF1, AKAP17A, RAB11B, RABAC1, PEBP1, GMPPB, RSRP1, EEF1D, RAC2, ATP6V0D1, RPL4, PLPP5, SPIB, LTB, CYCS, TOMM20, PSMB3, SRSF5, UAP1, EIF4G2, CCT2, SDHC, GPX1, TMEM134, ZNF107, CFL1, SEPTIN6, LGALS1, ERO1B, RPL7, BDP1, OSTC, FCMR, NUCB2, PDIA6, ZBTB38, SELENOS, PLCG2, SPCS1, HLA-DOB, GLIPR1, ISG15, CCT4, DDX3X, SH3BGRL, RNASEH2B, STMN1, ARL6IP1, FNDC3B, PTBP3, MYL6, RPLP2, CREM, HMCES, MARCKSL1, CALM1, XRN1, CCDC12, NDUFS7, CAPG, CDC42SE1, EIF1AX, PSMD6, UBE2L3, IKZF1, XRCC5, BRK1, FXYD5, USP8, NEDD8, SEPTIN9, JPT1, RPL32, HSP90B1, MICOS10, NUMA1, CD37, DHX36, ANXA2, JUND, OGA, LCP1, COL19A1, CYTH1, PSMD13, EID1, TAGLN2, NR3C1, FDFT1, WASF2, GABARAPL2, FOS, TPM3, CNBP, SF3B1, APEX1, ARID5B, HIF1A, MLF2, YWHAE, CREB3L2, PMAIP1, DAD1, HSP90AA1, TUBA1B, EIF2S2, RLF, GAS6, UBE2J1, EIF2AK4, SKP1, TSPO, CELF2, GLS, SSR2, CCDC47, SPATS2, CD22, TUBB4B, PCF11, MANEA, PLEKHA2, ACTR3, PARP14, TXNL1, NABP1, PTPRCAP, HCLS1, RACK1, GDI2, PYCR1, TMED10, MBNL2, GGA2, PIGT, DDX18, KCNA3, RABGAP1L, PABPC4, SLC25A5, TAF10, TOMM7, INTS6, P4HB, WDR1, COMMD6, ARRDC2, DNAJA1, KDM6B, CDC37, UBE2A, MGMT, SDCBP, STAT1, MAN1A1, SAP18, G3BP1, MAP3K1, SWAP70, HNRNPK, TUBA4A, ITM2C, CD79A, SHISA5, SRSF9, NGLY1, HNRNPH3, TRAPPC1, RPL28, MRPS18B, HLA-A, GTF2B, MRFAP1, MYL12B, MYL12A, CKAP4, SPCS3, FNBP4, EEF2, CSK, ACAP2, BACH1, HSPD1, PTGES3, ELOC, EWSR1, CALU, MEI1, CAP1, ZNF638, MTHFD2, MTPN, DDX6, TRAF3IP3, KDELR1, EIF4G1, ANKRD28, DYNC1H1, NDUFA12, POU2F2, ECH1, AIM2, COX6C, RPS19, ENY2, DNAJB11, RPL22, ARHGEF1, CD48, TNF, GORASP2, EIF2S3, ATF5, EPC1, SRRM2, RUBCNL, AHSA1, SNRPN, SYK, LRRFIP1, SUB1, SLC1A4, RSL24D1, COXFA4, TMF1, MSN, IER5, DNAJC3, TRIM22, SPAG4, GGNBP2, HMGB1, HLA-DPB1, ASH1L, HLA-C, IDI1, SPTAN1, TSPYL2, KDM2A, RPL24, IMP3, CIB1, ARHGAP9, RAC1, DGUOK, VPS13C, CDKN1A, RBBP6, ADD1, NFKB2, BHLHA15, BCLAF1, HLA-F, TPT1, STK4, RESF1, JUN, MED29, UQCRC2, CD40, RIPOR2, HNRNPA3, NRDC, TMEM14B, NDUFB5, PPP1R15A, TXNDC11, RPS5, RNF114, RPL9, CXXC5, SNX29, NOP10, ATG3, SMCHD1, GLCCI1, MMADHC, RAB2A, TMEM107, MDH2, BLK, ARF6, RPL10A, JCHAIN, ACP5, RNF7, RASGEF1B, SRI, SMAP2, RSF1, FGD2, UBA52, MBP, SLC44A1, NDUFB2, WSB1, ATP5MC3, RPL35, TRABD, MARCKS, RAB11FIP1, UBE2D3, RPSA, COPB1, TMEM154, TCP1, EDEM3, SRSF2, ERLEC1, GPX4, PDCD4, CALR, FOSB, CSDE1, NDUFB9, RPS7, HNRNPL, ANKRD44, SEC24D, TMSB10, HLA-E, RAB10, FLNA, CTSS, ARPC2, PABPN1, HLA-DQB1, LGALS3, CCT5, JUNB, SSU72, TRIM38, RPS6, CD27, SP110, DUSP2, BTG2, RPLP1, RPL27A, ETFA, CALM3, NIBAN3, RAN, VDAC1, ATM, TRAM1, KLF6, SRGN, RPL10, ACADVL, SH3BGRL3, RPL38, LUC7L3, NANS, BPTF, OXA1L, PHPT1, PLAC8, SUMO2, AUP1, SAT1, HSPE1, ARHGAP25, CCT7, CHD1, UBE2N, PIAS1, CNTRL, RPL19, TAF7, SUPT5H, UQCRH, APBB1IP, AFTPH, COX14, PSMA7, ERGIC3, TXNDC5, PTPRC, HSPA5, N4BP2L2, DUSP5, PPP1R16B, ACTG1, TGFBR2, SENP6, PPM1K, CCDC32, NONO, FAM13B, ACO2, BZW1, LMAN2, RPL27, TSPAN3, LIMD2, SYF2, MYDGF, LAT2, SKIL, NDUFA13, TGOLN2, ZC3HAV1, SARAF, YWHAZ, RPL41, ATP1A1, HLA-DPA1, COTL1, HSPA1A, MAP3K8, RPL13, MRPL54, PKIG, FCHSD2, TBC1D10C, PSMA5, PSMC5, AKNA, SOD2, PAFAH1B1, ITGA6, EML4, FUT8, RNH1, DRAM2, UBE2G1, HLA-DRB5, ABI1, COX8A, ANP32A, NCOA3, SEC61A1, PSIP1, HSD17B8, TRAF5, RPS15A, SCAMP2, CLEC2D, RPS28, ZNF800, ZRANB2, CORO1A, CSNK1A1, CTSZ, PRKAR1A, COPG1, KHDRBS1, RERE, IGBP1, CHD2, HSPA4, DDX21, FAM107B, NOLC1, GTF2A2, SMARCA2, RPS4Y1, ITGA4, H3-3B, PPP2R1A, CNN2, ATP5PB, HERPUD1, EEF1G, HLA-DMB, NFKBIA, RPL30, LBH, MYCBP2, S100A10, CD79B, CUTA, DERL3, SEPTIN2, HBP1, TMED5, HNRNPDL, SELL, COX7C, RPL6, CDK2AP2, ARGLU1, WTAP, RBM17, CIAO2A, ARL6IP5, RPL26, HDAC1, CCR10, GSTK1, SSR3, SPI1, ANKRD11, LSM14A, SAP30BP, OAZ1, SRRM1, HYI, PSME1, NPM1, USP15, ATP5MF, COX7A2L, ELL2, SEC61G, TOMM5, SLC2A3, BLOC1S2, ST13, LAMTOR2, RNMT, PDIA4, ICAM2, NUCLEOLIN, HIPK2, TCEA1, AP2M1, ST6GAL1, BCL11A, CYBC1, CAPZA1, ARPC5, CYLD, ZNF207, RPL22L1, RPL13A, ENO1, PIK3AP1, HNRNPD, CD44, SON, TAF15, TAGAP, HNRNPH1, HNRNPU, MRPL18, TMEM258, IFT25, LPXN, BTF3, P2RY10, ACTR2, ARHGAP24, PDE7A, GPBP1, ILF2, MKNK2, IRF1, ERN1, CMPK1, HP1BP3, UQCR10, SPCS2, RNASET2, MACF1, ZFP36L2, COPS9, STX7, TAF1D, EIF3H, HNRNPA1, EIF3G, DNAJC10, HADHA, CCS, CCNL1, SEC24A, BANK1, CLEC17A, SF3B2, CD38, NIPBL, B4GALT3, RPS15, PLEKHO1, KDM5A, RNF213, EIF4B, EVL, RPS11, RPL15, MS4A1, IRF8, ADGRE5, IL4R, SERF2, PAIP2, PIM1, SRSF7, CAPZB, SLC38A2, OTUB1, HM13, ZBTB7A, RGS19, SYPL1, STAT3, MANF, PPP1R12A, PRPF40A, CHCHD2, COX7B, RPL11, RAB8A, RPS18, ITGB2, IRF4, CHORDC1, CD55, TRA2A, TMUB1, TLK1, PRRC2C, SLC25A6, ACTB, ZFAND5, ID3, ITPR1, RCSD1, NDUFV2, CIRBP, SKAP2, RPL18, DDX5, MBD4, APRT, STARD7, POLD4, RPN1, TMSB4X, AFF4, COPS6, ATP5F1C, PPIA, MTSS1, OCIAD1, SNX2, ATRX, RPLP0, VDAC2, CYB561A3, SNX17, PKM, NOP53, DYNLL1, PLD3, CDC42, CCND3, SESN3, RBM39, GPR183, RNPS1, MIDN, PSME2, TRIR, PARP15, ARF1, LDHB, TXNDC15, CXCR4, CCR7, VPS51, ADK, LY6E, EEF1B2, SSNA1, S1PR1, VPREB3, PPIB, PPP2R5C, PTMA, HLA-DRB1, CANX, EIF3I, H4C3, CD72, SRM, FTH1, RPL18A, SP100, SRP14, FKBP2, ALG5, ZCCHC7, TMEM205, SEPTIN7, GCC2, ANXA7, CPNE5, PRPF38B, UBE2S, GLRX, NCOR1, RBM3, GKN1, FNBP1, DNAJB9, HSPA9, GNB2, EIF3K, SMIM14, WARS1, RHOH, PDE4B, TCF25, JAK1, TPST2, DAZAP2, H2AZ1, STK17B, S100A11, DOCK10, NAP1L1, STX5, PRDX4, DGKD, CACYBP, RPL5, ADRM1, ACP1, GNB5, LITAF, TPR, FCRLA, RPL7A, TMED2, MYH9, RBM25, CCT8, DPP7, H1-10, OFD1, B2M, SSH2, KMT2C, SERTAD1, NCF1, DNAJC15, TENT5C, IRF7, RPS9, ILF3, TGFB1, CLINT1, SYNGR2, HMGN1, ATP5F1B, HSPA8, EMC3, UBXN1, LY9, YME1L1, HNRNPM, ABLIM1, BTK, PDCD6IP, EIF2AK3, ROCK1, CYRIB, GOLPH3, PRKCB, PPM1G, G3BP2, CD19, KPNB1, ZEB2, ARHGDIB, PHACTR1, HIGD2A, YPEL5, DEK, PSMD4, HNRNPA2B1, TMEM131L, RPS26, CD74, ZBTB20, ATP6V0E1, CD63, ELOB, PRP4K, LMNA, RAD23A, CYTIP, RPL17, TALDO1, FOXP1, ELOVL5, NAPA, ZFAND6, CD52, ATF7IP, SLC38A1, PLEK, DDX46, SASH3, SDF2L1, TM9SF2, TUBB, UVRAG, H3-3A, TKT, UFC1, RPS17, EEF1A1, AZIN1, UTRN, S100A6, ATP2B1, POLR2K, CD69, ASXL1, STK17A, AFF3, PNRC1, SEC61B, CTSC, RELB, SLAMF7, EIF5B, VPS37B, PARP1, LSM7, ADAM28, ZFP36, RPS3A, RPL12, RB1CC1, PRDM2, IER2, SSR4, STT3A, TOMM22, PRDX6, RPS13, SELENOK, PABPC1, MGAT5, TMEM131, TRIP11, ATP5MC2, CRELD2, GADD45A, SEC11A, PIKFYVE, MAT2A, USP34, SEPTIN1, NIN, HSPB1, TNRC6B, HLA-DMA, GAPDH, MAPK1IP1L, ARLN, IDS, NHP2, JMJD1C, ARHGAP30, ATP5F1E, CNPY3, SELENOM, WAS, DDOST, PRKDC, TBCA, NR4A1, BRD4, DNAJB6, NKTR, SAFB2, DBNL, KDELR2, CBX3, TNFRSF13C, GOLGA4, BAZ2A, RGS1, TMEM59, TMEM208, MOB1A, RPS20, SEL1L, SNRPD1, MZB1, IMPDH2, SIL1, LNPEP, EMD, SRSF3, DUSP1, HEXIM1, MCL1, RPL34, EIF3F, MRPS21
